Gene lists read by software from the paper's tables and supplementary files (Rummagene). Names were converted to human gene symbols, whatever the organism studied; row order is not kept.

Genes (1030): ABAT, ABCA10, ABCA13, ABCA7, ACE, ACHE, ACTN4, ACY1, ADA, ADAMTS18, ADARB1, ADCY3, ADCY5, ADK, ADNP, ADORA2A, ADORA3, ADRB2, ADSL, AFF2, AFF4, AGAP1, AGAP2, AGBL4, AGMO, AGO1, AGTR2, AHDC1, AHI1, AKAP9, ALDH1A3, ALDH5A1, ALG6, ALOX5AP, AMBRA1, AMPD1, AMT, ANK2, ANK3, ANKRD11, ANKS1B, ANXA1, AP1S2, APBA2, APBB1, APC, APH1A, APP, AR, ARHGAP11B, ARHGAP15, ARHGAP24, ARHGAP32, ARHGAP33, ARHGAP5, ARHGEF10, ARHGEF9, ARID1B, ARNT2, ARX, ASH1L, ASMT, ASPM, ASS1, ASTN2, ASXL3, ATG7, ATP10A, ATP1A3, ATP2B2, ATP6V0A2, ATP8A1, ATRNL1, ATRX, ATXN7, AUTS2, AVP, AVPR1A, AVPR1B, AZGP1, BAIAP2, BAZ2B, BBS4, BCAS1, BCKDK, BCL11A, BCL2, BDNF, BICDL1, BIN1, BIRC6, BRAF, BRCA2, BRD4, BRINP1, BST1, BTAF1, C12orf57, C15orf62, C4B, CA6, CACNA1A, CACNA1B, CACNA1C, CACNA1D, CACNA1E, CACNA1F, CACNA1G, CACNA1H, CACNA1I, CACNA2D1, CACNA2D3, CACNB2, CADM1, CADM2, CADPS2, CAMK2A, CAMK2B, CAMK4, CAMSAP2, CAMTA1, CAPN12, CAPRIN1, CARD11, CASK, CBLN1, CBS, CC2D1A, CCDC88C, CCDC91, CCNK, CCT4, CD276, CD38, CD44, CD99L2, CDC42BPB, CDH10, CDH11, CDH22, CDH8, CDH9, CDK13, CDKL5, CDKN1B, CECR2, CELF4, CELF6, CEP135, CEP290, CEP41, CGNL1, CHD1, CHD2, CHD5, CHD7, CHD8, CHKB, CHMP1A, CHRM3, CHRNA7, CHRNB3, CHST5, CIB2, CIBAR2, CIC, CIMAP1D, CLASP1, CLN8, CLSTN2, CLSTN3, CLTCL1, CMIP, CNGB3, CNKSR2, CNOT3, CNR1, CNR2, CNTN3, CNTN4, CNTN5, CNTN6, CNTNAP2, CNTNAP3, CNTNAP4, CNTNAP5, COL28A1, COP1, CPEB4, CPT2, CREBBP, CRHR2, CSMD1, CSNK1D, CSNK1E, CTCF, CTNNA2, CTNNA3, CTNNB1, CTNND2, CTTNBP2, CUL3, CUL7, CUX1, CUX2, CX3CR1, CXCR3, CYFIP1, CYLC2, CYP11B1, CYP27A1, DAB1, DAGLA, DAPK1, DAPP1, DCTN5, DCUN1D1, DCX, DDC, DDX11, DDX3X, DDX53, DEAF1, DENR, DEPDC5, DGKK, DGKZ, DHCR7, DHX30, DIAPH3, DIP2A, DIP2C, DIPK2A, DISC1, DIXDC1, DLG1, DLG4, DLGAP1, DLGAP2, DLGAP3, DLX1, DLX2, DLX6, DMD, DMPK, DMXL2, DNAH10, DNAH17, DNAH3, DNAJC19, DNER, DNM1L, DNMT3A, DOCK1, DOCK10, DOCK4, DOCK8, DOLK, DPP10, DPP4, DPP6, DPYD, DPYSL2, DPYSL3, DRD1, DRD2, DRD3, DSCAM, DST, DUSP15, DUSP22, DVL1, DVL3, DYDC1, DYDC2, DYNC1H1, DYRK1A, EBF3, EEF1A2, EFR3A, EGR2, EHMT1, EIF3G, EIF4E, EIF4EBP2, ELAVL2, ELAVL3, ELP4, EML1, EMSY, EN2, EP300, EP400, EPC2, EPHA6, EPHB2, EPHB6, EPPK1, EPS8, ERBB4, ERBIN, ERG, ERMN, ESR1, ESR2, ESRRB, ETFB, EXOC3, EXOC5, EXOC6, EXOC6B, EXT1, F13A1, FABP3, FABP5, FABP7, FAM135B, FAM47A, FAN1, FAT1, FBN1, FBXO11, FBXO15, FBXO33, FBXO40, FCRL6, FER, FEZF2, FGA, FGD1, FGFBP3, FGFR2, FHIT, FLT1, FMR1, FOLH1, FOXG1, FOXP1, FOXP2, FRK, FRMPD4, GABBR2, GABRA1, GABRA3, GABRA4, GABRA5, GABRB1, GABRB3, GABRG3, GABRQ, GAD1, GADD45B, GALNT13, GALNT14, GAN, GAP43, GAS2, GATM, GDA, GGNBP2, GIGYF1, GIGYF2, GLIS1, GLO1, GLRA2, GNA14, GNAS, GNB1L, GOLM2, GPC4, GPC6, GPD2, GPHN, GPR139, GPR37, GPR85, GPX1, GRIA1, GRID1, GRID2, GRID2IP, GRIK2, GRIK3, GRIK4, GRIK5, GRIN1, GRIN2A, GRIN2B, GRIP1, GRM1, GRM4, GRM5, GRM7, GRM8, GRPR, GSK3B, GSN, GSTM1, GTF2I, GUCY1A2, H2AZ1, HCFC1, HCN1, HDAC3, HDAC4, HDAC6, HDAC8, HDC, HDLBP, HECTD4, HECW2, HEPACAM, HERC2, HIVEP3, HLA-A, HLA-B, HLA-DRB1, HLA-G, HMGN1, HNRNPH2, HNRNPU, HOMER1, HOXA1, HOXB1, HRAS, HS3ST5, HSD11B1, HTR1B, HTR2A, HTR3A, HTR3C, HTR7, HUWE1, HYDIN, ICA1, IFNG, IFNGR1, IL16, IL17A, IL17RA, IL1R2, IL1RAPL1, IL1RAPL2, IL6, ILF2, IMMP2L, INPP1, INTS6, IQGAP3, IQSEC2, IRF2BPL, ITGA4, ITGB3, ITGB7, ITPR1, JAKMIP1, JARID2, JMJD1C, KANK1, KAT2B, KAT6A, KATNAL1, KATNAL2, KCNB1, KCND2, KCND3, KCNJ10, KCNJ12, KCNJ15, KCNJ2, KCNK7, KCNMA1, KCNQ2, KCNQ3, KCNT1, KCTD13, KDM4B, KDM5B, KDM5C, KDM6A, KDM6B, KHDRBS2, KHDRBS3, KIAA1586, KIF13B, KIF21B, KIF5C, KIRREL3, KIT, KLC2, KLF16, KMO, KMT2A, KMT2C, KMT2E, KMT5B, KPTN, KRR1, KRT26, LAMA1, LAMB1, LAMC3, LAT, LEO1, LEP, LILRB2, LIN7B, LMX1B, LNPK, LPL, LRBA, LRFN2, LRFN5, LRP2, LRP2BP, LRPPRC, LRRC1, LRRC4, LRRC7, LZTR1, LZTS2, MACROD2, MAGED1, MAGEL2, MAL, MAOA, MAOB, MAP2, MAPK1, MAPK12, MAPK3, MAPK8IP2, MARK1, MBD1, MBD3, MBD4, MBD5, MBD6, MBOAT7, MC4R, MCC, MCM4, MCM6, MCPH1, MDGA2, MECP2, MED12, MED13, MED13L, MEF2C, MEGF10, MEGF11, MEIS2, MET, MFRP, MIB1, MNT, MOCOS, MRTFB, MSANTD2, MSN, MSR1, MTF1, MTHFR, MTOR, MTR, MTX2, MUC12, MUC4, MYH10, MYH4, MYO16, MYO1A, MYO1E, MYO5A, MYO5C, MYO9B, MYOZ1, MYT1L, NAA15, NAALADL2, NACC1, NAV2, NBEA, NCKAP1, NCKAP5, NCKAP5L, NCOR1, NDUFA5, NEFL, NEGR1, NELL1, NEO1, NEXMIF, NF1, NFIA, NFIX, NINL, NIPA1, NIPA2, NIPBL, NLGN1, NLGN2, NLGN3, NLGN4X, NLGN4Y, NOS1, NOS1AP, NOS2, NPAS2, NR1D1, NR1H2, NR2F1, NR3C2, NR4A2, NRCAM, NRG1, NRP2, NRXN1, NRXN2, NRXN3, NSD1, NSMCE3, NTNG1, NTRK1, NTRK2, NTRK3, NUAK1, NUP133, NXPH1, OCRL, ODAD4, OFD1, OGT, OPHN1, OPRM1, OR1C1, OR2M4, OR2T10, OR52M1, OTUD7A, OTX1, OXT, OXTR, P2RX4, P2RX5, P4HA2, PACS1, PACS2, PAFAH1B1, PAH, PARD3B, PATJ, PAX5, PAX6, PCCA, PCCB, PCDH10, PCDH11X, PCDH15, PCDH19, PCDH8, PCDH9, PCDHA1, PCDHA10, PCDHA11, PCDHA12, PCDHA13, PCDHA2, PCDHA3, PCDHA4, PCDHA5, PCDHA6, PCDHA7, PCDHA8, PCDHA9, PCDHAC1, PCDHAC2, PCDHGA11, PDCD1, PDE1C, PDE4A, PDE4B, PDZD4, PECR, PER1, PER2, PEX7, PGLYRP2, PHB1, PHF2, PHF3, PHF8, PHIP, PHRF1, PIK3CG, PIK3R2, PINX1, PITX1, PLAUR, PLCB1, PLCD1, PLN, PLPPR4, PLXNA3, PLXNA4, PLXNB1, PNPLA7, POGZ, POLA2, POMGNT1, POMT1, PON1, POT1, POU3F2, PPFIA1, PPM1D, PPP1R1B, PPP1R3F, PPP2R1B, PPP2R5D, PREX1, PRICKLE1, PRICKLE2, PRKCB, PRKD1, PRKDC, PRKN, PRODH, PRPF39, PRR12, PRSS38, PRUNE2, PSD3, PSMD10, PSMD12, PTBP2, PTCHD1, PTEN, PTGER3, PTGS2, PTK7, PTPN11, PTPRB, PTPRC, PTPRT, PVALB, PXDN, PYHIN1, QRICH1, RAB11FIP5, RAB19, RAB2A, RAB39B, RAB43, RAC1, RAD21, RAD21L1, RAI1, RANBP17, RAPGEF4, RASD1, RASSF5, RB1CC1, RBFOX1, RBM27, RBM8A, RBMS3, REEP3, RELN, RERE, RFX3, RGS7, RHEB, RHOXF1, RIMS1, RIMS3, RIT2, RLIM, RNF135, RNF38, RNPS1, ROBO1, ROBO2, RORA, RPL10, RPP25, RPS6KA2, RPS6KA3, SAE1, SASH1, SATB2, SBF1, SCFD2, SCN1A, SCN2A, SCN4A, SCN5A, SCN7A, SCN8A, SCN9A, SCP2, SDC2, SDK1, SEMA5A, SERPINE1, SETBP1, SETD1B, SETD2, SETD5, SETDB1, SETDB2, SEZ6L2, SGSH, SGSM3, SH3KBP1, SHANK1, SHANK2, SHANK3, SHOX, SIK1, SIN3A, SLC12A5, SLC16A3, SLC16A7, SLC1A1, SLC1A2, SLC22A15, SLC22A9, SLC24A2, SLC25A12, SLC25A14, SLC25A24, SLC25A27, SLC25A39, SLC27A4, SLC29A4, SLC30A3, SLC30A5, SLC33A1, SLC35A3, SLC35B1, SLC38A10, SLC39A11, SLC45A1, SLC4A10, SLC6A1, SLC6A3, SLC6A4, SLC6A8, SLC7A3, SLC7A5, SLC7A7, SLC9A6, SLC9A9, SLCO1B3, SLIT3, SLITRK5, SMAD4, SMARCA2, SMARCA4, SMARCC2, SMC1A, SMC3, SMG6, SNAP25, SND1, SNRPN, SNTG2, SNX14, SNX19, SOD1, SOX5, SPARCL1, SPAST, SPP2, SRCAP, SRD5A2, SRGAP3, SRRM4, SRSF11, SSRP1, ST7, ST8SIA2, STAG1, STAT1, STK39, STX1A, STXBP1, STXBP5, STYK1, SUCLG2, SYAP1, SYN1, SYN2, SYN3, SYNE1, SYNGAP1, SYNJ1, SYT1, SYT17, SYT3, TAF1, TAF1C, TAF1L, TAF6, TAFA2, TAFA3, TANC2, TAOK2, TBC1D23, TBC1D31, TBC1D5, TBC1D7, TBL1X, TBL1XR1, TBR1, TBX1, TCF20, TCF4, TCF7L2, TDO2, TECTA, TERB2, TERF2, TERT, TET2, TGM3, TH, THAP8, THBS1, THRA, TLK2, TM4SF19, TM4SF20, TMEM231, TMLHE, TNIP2, TNN, TNRC6B, TOMM20, TOP1, TOP3B, TPH2, TPO, TRAF7, TRAPPC6B, TRAPPC9, TRIM33, TRIO, TRIP12, TRPC6, TRPM1, TSC1, TSC2, TSHZ3, TSN, TSPAN17, TSPAN7, TSPOAP1, TTI2, TTN, TUBGCP5, TYR, UBA6, UBE2H, UBE3A, UBE3B, UBE3C, UBL7, UBN2, UBR5, UBR7, UCN3, UNC13A, UNC79, UNC80, UPB1, UPF2, UPF3B, USH2A, USP15, USP45, USP7, USP9Y, UTRN, VASH1, VIL1, VIP, VLDLR, VPS13B, VRK3, VSIG4, WAC, WASF1, WDFY3, WDR26, WDR93, WNK3, WNT1, WNT2, WWOX, XIRP1, XPC, XPO1, YEATS2, YTHDC2, YWHAE, YY1, ZBTB16, ZBTB20, ZC3H4, ZMYND11, ZNF18, ZNF292, ZNF385B, ZNF407, ZNF462, ZNF517, ZNF548, ZNF559, ZNF626, ZNF713, ZNF774, ZNF8, ZNF804A, ZNF827, ZSWIM5, ZSWIM6, ZWILCH
Column: thnov11p9296s2.xls-Table_S8-Table_S8_The_list_of_1_036_ASD_candidate_genes
Caption: Supplementary tables  Click here for additional data file

Genes (554): AARS1, ABCA5, ABCB1, ABCC2, ABCC8, ABRA, ACKR4, ACMSD, ACOT7, ACTB, ADAM22, ADAM29, ADGRV1, ADPRS, ADRA2B, ADSL, AFG2A, AFG3L2, AGTR2, AKT3, ALDH7A1, ALG13, ALG3, AMPD2, ANOS1, AP3B2, AP4S1, APOE, APP, AQP4, ARF6, ARFGEF2, ARHGEF15, ARHGEF9, ARV1, ARX, ASAH1, ASPM, ATN1, ATP10A, ATP13A2, ATP1A2, ATP1A3, ATP6AP2, ATP6V1A, ATRX, AUTS2, BCKDK, BDNF, BMP5, BNC2, BRAT1, BRD2, BRINP1, BRWD3, BSN, C1orf94, C3, CACNA1A, CACNA1G, CACNA1H, CACNA2D1, CACNA2D2, CACNB4, CACNG2, CAD, CAMSAP2, CARS2, CASK, CASR, CBL, CBLN1, CBLN2, CCDC172, CCDC88A, CCNQ, CCS, CDIP1, CDKL5, CELSR3, CERS1, CFL1, CHD2, CHL1, CHRM3, CHRNA2, CHRNA3, CHRNA4, CHRNA7, CHRNB2, CHRNB3, CILK1, CLCN1, CLCN2, CLCN4, CLN3, CLN6, CLN8, CLPB, CLTC, CNKSR2, CNPY3, CNTN2, CNTNAP2, COG7, COL18A1, COL3A1, COL4A1, COL6A2, COQ2, COQ4, COQ5, COTL1, COX8A, CP, CPA6, CPLX1, CRAMP1, CRH, CSMD1, CSMD3, CSNK1G1, CST3, CSTB, CTSA, CUX2, CYB5R3, CYFIP2, CYP2C9, D2HGDH, DAPK1, DBH, DBP, DCLK2, DCX, DDHD2, DEAF1, DENND5A, DEPDC5, DGKD, DHDDS, DHFR, DLG2, DLG3, DLGAP2, DLX1, DMBX1, DMD, DNAJC5B, DNAJC6, DNM1, DNM1L, DNM3, DOCK7, DPM1, DPM2, DPYD, DYNC1H1, DYRK1A, EEF1A2, EFHC1, EFHC2, EIF2B5, EIF2S3, ELP4, EMX2, ENG, EPB41L1, EPHB1, EPM2A, EPM2AIP1, ERMARD, EXOC6B, EYA1, FAR1, FARS2, FGF12, FGF2, FGF22, FGF7, FGFR3, FIG4, FLNA, FMR1, FOLR1, FOXG1, FOXP2, FRRS1L, FSTL5, FTL, FXN, FYN, GABBR1, GABBR2, GABRA1, GABRA2, GABRA6, GABRB1, GABRB2, GABRB3, GABRD, GABRG1, GABRG2, GAD2, GAL, GAPDH, GATA6, GBA1, GCK, GFAP, GFRA1, GJA1, GJD2, GLI3, GLUL, GMPPB, GNAO1, GOLGA8H, GOLIM4, GOSR2, GPAA1, GPHN, GPR37L1, GRIA2, GRIA3, GRIK1, GRIK2, GRIN1, GRIN2A, GRIN2B, GRIN2D, GRINA, GRIP1, GRM3, GRPR, GSK3A, GSK3B, GSTA4, GUF1, HACE1, HAX1, HCFC1, HCN1, HCN2, HCN4, HDAC9, HEPACAM, HIP1, HLF, HMGB1, HNRNPU, HPRT1, HSD17B10, HTR2A, HTR2C, HTR3A, ICAM5, IDS, IER3IP1, IFNA13, IFNA6, INO80, IRF2BPL, ITPA, ITPR1, JRK, JUN, KCNA1, KCNA2, KCNAB1, KCNAB2, KCNB1, KCNC1, KCND2, KCNH1, KCNH2, KCNH5, KCNJ10, KCNJ11, KCNJ2, KCNJ8, KCNK2, KCNMA1, KCNN3, KCNQ2, KCNQ3, KCNQ5, KCNT1, KCNT2, KCNV1, KCNV2, KCTD7, KDM5C, KDM6A, KIAA1217, KIF2A, KIF4A, KIF5C, KPNA7, L1CAM, LBR, LGI1, LGI2, LGI3, LGI4, LIAS, LMNB2, LNPK, MAGI2, MAOA, MAP3K3, MAPK10, MAPT, MARCHF6, MAST4, MATN4, MBD5, MBOAT7, MC3R, MCCC1, MDH2, ME2, MECP2, MEF2C, MIB1, MLC1, MLLT3, MPC1, MPP7, MRI1, MT-ATP6, MT-CO1, MT-CYB, MT-ND6, MTOR, MYH10, NACC1, NAPB, NARS2, NCKAP5, NDE1, NDP, NDUFA1, NDUFA8, NDUFV1, NDUFV2, NEB, NECAP1, NECTIN3, NEDD4L, NEU1, NEUROD1, NEXMIF, NF1, NGLY1, NHLRC1, NHS, NID1, NIPA2, NKAIN2, NPC1, NPC2, NPRL2, NPRL3, NREP, NRXN1, NTRK2, NUS1, OCA2, OPA1, OPALIN, OPHN1, OPRM1, OTUD7A, OTX1, PACS2, PAFAH1B1, PAQR8, PCDH19, PCDH7, PCDHB4, PCMT1, PDE7A, PDXK, PDYN, PHF6, PIGA, PIGC, PIGH, PIGM, PIGN, PIGO, PIGP, PIGQ, PIGS, PIGV, PLA2G4A, PLAA, PLCB1, PLG, PLPBP, PNKP, PNPO, PNPT1, PODXL, POLG, PPP1R3C, PPP2R2C, PPP3CA, PRDM8, PRICKLE1, PRICKLE2, PRKN, PRNP, PRRT2, PSEN1, PTCHD3, PTEN, PTPN23, PTPRD, PWP2, RAB18, RAB39B, RANBP2, RAPGEF2, RBFOX1, RBFOX3, RBPJ, RBSN, RELN, REST, RFX3, RHOBTB2, RNF115, ROGDI, RORA, RTN4R, RUBCN, RYR2, SACS, SAMD12, SCARB2, SCN1A, SCN1B, SCN2A, SCN3A, SCN4A, SCN5A, SCN8A, SCN9A, SEC24D, SERPINI1, SETD2, SF3B2, SGCE, SHANK1, SHANK3, SIK1, SKI, SLC12A2, SLC12A5, SLC13A5, SLC16A1, SLC19A3, SLC1A1, SLC1A2, SLC1A3, SLC20A2, SLC25A12, SLC25A22, SLC2A1, SLC33A1, SLC35A2, SLC35A3, SLC45A1, SLC4A10, SLC4A3, SLC6A1, SLC6A3, SLC6A8, SLC9A1, SLC9A6, SLC9A9, SMS, SNAP25, SNIP1, SPR, SPTAN1, SRGAP2, SRPX2, ST3GAL3, ST3GAL5, ST8SIA2, STAMBP, STRADA, STX1B, STXBP1, SUCO, SYN1, SYN2, SYNGAP1, SYNJ1, SYP, SYT2, SZT2, TBC1D24, TBCK, TCF4, TEF, TICAM1, TIMM50, TIMMDC1, TLR4, TMEM114, TNF, TNFRSF1A, TNFRSF1B, TNK2, TNRC6A, TNS3, TOP6BL, TRAK1, TRAPPC10, TRAPPC6B, TRMT44, TRNP1, TSC1, TSC2, TSEN15, TSPAN7, TSPEAR, TUBA3E, TUBB2A, TUBB3, TUBG1, TWNK, TXN2, U2AF1, UBA5, UBE2A, UBE3A, UBR5, VPS35, VRK2, WDR45B, WDR62, WNT8B, WWOX, YEATS2, YWHAE, YWHAG, ZEB2, ZFP57, ZNF44
Column: thnov11p9296s2.xls-Table_S9-Table_S9_The_list_of_647_epilepsy_candidate_genes
Caption: Supplementary tables  Click here for additional data file

Paper: PMC8490518
